Gene lists read by software from the paper's tables and supplementary files (Rummagene). Names were converted to human gene symbols, whatever the organism studied; row order is not kept.

Genes (5): AKT1, BAX, CCND1, GAPDH, TP53
Column: v1.xml-Table_1-Primer

Paper: PMC13726534
